Paper: PMC11561311
Source: Rummagene, which extracts columns of genes from supplementary tables. Genes are given as human symbols even where the study used another organism, and not in the table's order.

Column: 41467_2024_54183_MOESM1_ESM.pdf-7-MRPL12
Genes (8): MT-ATP6, PRDX2, MRPS35, MT-CO2, MT-ND1, MRPS18B, PRDX3, MT-ND3

Column: 41467_2024_54183_MOESM1_ESM.pdf-11-Taqman_gene_expression_assays_used_for_Fig_6
Genes (6): MT-ND6, MT-CO1, PPIA, MT-ATP6, MT-CYB, MT-ND1
